Source: Rummagene, which extracts columns of genes from supplementary tables. Genes are given as human symbols even where the study used another organism, and not in the table's order.

Genes (289): USP54, SDF2, SLC25A21, MAT2B, FOXRED2, OS9, RNF41, ERLEC1, HS2ST1, PABPC1, NDUFAF2, COL6A1, MRPS5, AASS, COMT, TRIM59, PUSL1, RAB14, RAB18, DNMT1, POFUT1, RALA, GOLGA2, PMPCA, ELOB, CNTRL, NSD2, PDE4DIP, CENPF, UPF1, HEATR3, NGDN, PRIM1, G3BP2, LMAN2, MEPCE, DNAJC11, USP13, TBKBP1, CYB5R3, PRKACA, LARP4B, RAB8A, YIF1A, EMC1, ANO6, REEP5, GDF15, CEP135, CEP350, TSLIG3A, SIRT5, SCARB1, AKAP8, ATE1, FKBP7, NUP54, AP2A2, SIL1, MPHOSPH10, CRTC3, CHPF, TIMM10, TLE3, RAB7A, AGPS, HOOK1, MOV10, AKAP8L, TUBGCP3, PPT1, TUBGCP2, PTGES2, DNAJC19, GTF2F2, ATP6AP1, TARS2, AP2M1, LARP7, ADAMTS1, RHOA, POLA2, CEP43, ZYG11B, MFGE8, POGLUT3, CSNK2A2, AAR2, EIF4E2, MTARC1, ATP6V1A, RAE1, NEU1, GNG5, ZDHHC5, CEP250, DCAKD, TCF12, ERC1, NIN, NUP214, RPL36, DCAF7, CWC27, SIGMAR1, CEP112, BCKDK, GGH, FBXL12, RAB2A, RTN4, TIMM10B, MAP7D1, TBK1, POGLUT2, TIMM29, ZNF503, SELENOS, EXOSC3, NEK9, EXOSC8, ETFA, SLC27A2, SAAL1, CHPF2, GFER, HS6ST2, MOGS, PRIM2, PCNT, FBN2, AATF, UBAP2L, PMPCB, IDE, MRPS2, PCSK6, RRP9, TLE1, ERP44, CLCC1, GOLGB1, ALG11, COLGALT1, PLAT, MIB1, SNIP1, GRPEL1, EXOSC2, NUP98, ARF6, REEP6, PITRM1, GLA, CISD3, IMPDH2, PPIL3, NAT14, THTPA, ZC3H18, ATP5MG, ZNF318, AP3B1, SLC44A2, FAM162A, NUP88, UBAP2, FKBP15, SLU7, FAM8A1, PLEKHF2, SBNO1, CDK5RAP2, MTCH1, MDN1, MRPS25, CCDC86, LOX, EDEM3, MIPOL1, GRIPAP1, PKP2, TYSND1, STOM, ACADM, GIGYF2, DDX21, PDZD11, TOR1A, SLC30A7, NUP58, TIMM8B, HSBP1, HMOX1, FBN1, RAB1A, HYOU1, RBM28, GCC2, WASHC4, CEP68, ACSL3, ARL6IP6, BRD4, RIPK1, SPART, PRKAR2A, GOLGA7, FKBP10, GNB1, PLEKHA5, RDX, DDX10, PLD3, NPTX1, FYCO1, CYB5B, PRKAR2B, ATP13A3, CUL2, RBX1, HDAC2, TBCA, TOR1AIP1, IL17RA, AKAP9, RAB5C, EXOSC5, ALG5, QSOX2, VPS11, G3BP1, EIF4H, SUN2, FBLN5, ERO1B, ATP1B1, SCCPDH, PABPC4, VPS39, NGLY1, HECTD1, SMOC1, POLA1, SEPSECS, TM2D3, ITGB1, RAB10, NINL, POR, GOLGA3, PSMD8, ERGIC1, PLOD2, RAP1GDS1, LARP1, GORASP1, PRRC2B, FASTKD5, NARS2, ELOC, UGGT2, TIMM9, TLE5, CLIP4, JAKMIP1, INHBE, SLC30A9, ADAM9, NOL10, GCC1, MYCBP2, CIT, COQ8B, C1orf50, ZC3H7A, NUP62, GGCX, BZW2, CSNK2B, STC2, NUP210, INTS4, RBM41, BRD2, NUTF2, MRPS27, PVR, NPC2
Column: mmc3.xlsx-Network-1-Unnamed_1
Caption: Supplementary data 3

Genes (883): OPA3, CTNNA2, NRP2, ACSF2, CLCN7, GPR39, G3BP2, ACADSB, G3BP1, LGALS3, CEP170B, PMM2, NDUFS8, ZDHHC13, ELOVL5, STRA6, IDH1, TAX1BP1, STX5, VAMP2, GPI, IFNGR1, COPG2, NAPG, TMEM223, SLC4A2, CD44, IPO13, CTDNEP1, PPA2, LPCAT3, BCAP31, STX6, ELMO2, RNPEP, PPA1, PVR, KIAA0930, BCAM, OSTC, OPN3, MARCKS, MFSD8, CA12, SYPL1, RAB8A, CTSB, COMT, LEMD3, ORAI1, SLC61A1, DIS3, VAMP7, TNFRSF21, TPBG, TBCB, LRFN1, ZNF148, PSAT1, SLC15A4, CCNT1, DOCK6, CNNM3, ATL2, FUT8, TOM1L1, DAGLB, CLDN12, SCAI, UBE3C, XPO5, EIF2A, NBR1, PTPRS, KYNU, ABCB8, EXT1, DPY19L2, EXTL2, DPY19L3, MOB4, CBR1, SPAG9, HMGA1, LRP8, HTATIP2, TNIP1, TRIM47, FKRP, GOLM1, RBFOX3, ALDH1A2, FXYD2, MTHFD1L, SCAMP3, PLIN3, UBQLN1, AGMAT, HSPA5, PTPRA, LPCAT4, SLC6A6, GOLGB1, B4GALT1, UNC50, QSOX2, GCNT3, EPHB3, LRFN4, EMC8, TGOLN2, REEP5, IPO11, BLVRA, PITRM1, TM9SF4, HSPA1A, ABCC10, RAP1GDS1, BTAF1, PEX10, NDFIP2, CNTNAP3B, LMCD1, LDAF1, ZDHHC18, SUGT1, ITPRIPL2, NSF, SLC12A7, ENTPD6, ATP6V1B1, STX16, EFNB1, CAV1, NEK9, ZDHHC5, ZW10, GNPAT, SLC12A4, ECE1, USP8, TMT1B, ARFGEF2, SLC19A2, B3GAT3, MPZL1, PTGR1, SPIRE1, RTCB, RNF19A, PDPR, FKBP8, TTYH3, ALG8, FAM20C, SYMPK, STXBP3, BLM, TGFB2, TNFRSF1A, MOSPD2, RDH14, PDIA3, PTPRJ, SGSM3, FLRT3, B4GALT7, MTFP1, BAG5, CD38, VPS13A, YIF1B, NACA, STEAP1B, SGCD, SLC25A2, ZFPL1, LTN1, INTS2, SCARA5, TNFRSF10B, JAGN1, TMED10, GNAQ, IL31RA, CYP1B1, RIF1, VAMP3, KIAA0319, SEMA4B, EIF2S3, PCNP, TMEM168, VASP, RPL39, ATP6AP1, MSN, FADS2, AXL, ATM, LRRC8A, SLC35A2, PROCR, PRRC1, VMA22, AREG, LDLR, B4GAT1, PNKD, SUMF2, BROX, NUP205, ACVR2A, VPS26A, ITGA6, TOR1A, RAD23B, GPD2, VMA12, SEMA4C, SORT1, VPS11, RHEB, CDK5RAP3, PRAF2, FASTKD1, C11orf24, SETD2, OSMR, SLC46A1, SPTLC2, ITGA3, PEG10, PYROXD2, RHBDD2, TMEM254, NDRG1, ADCY6, LRBA, GUF1, TM9SF2, HMGCS2, ADCY9, PIGS, MICA, LPAR1, SMS, SLC23A2, FITM2, PIGT, C1QL1, TBCE, STX4, TNFSF15, MDN1, NPLOC4, WDR83OS, GOSR1, ATP8B1, IL13RA1, FPGS, UPK3B, MUC13, PTPRF, GABARAPL2, SAMD8, EEA1, PGM1, HAVCR1, XPOT, RNF145, TIMM17A, SLC35B4, PISD, SGPP1, BNIP3L, EMC4, MFAP3L, RTN4, TMEM87A, SLC25A52, HSPH1, PTPN11, FBXO46, HSPA8, MAPRE1, PCCA, STK11IP, AKR1B1, TMEM237, ENDOD1, HMOX2, NCAPD3, NDFIP1, HAUS6, STOML2, STT3A, ADAM17, HSPA9, RNF149, C1orf159, ATP2A3, NRG1, ZDHHC20, TRIM16, LRRN2, SNX17, ITCH, IGFBP4, RNF213, RBM5, ITM2B, APOOL, RAB14, STEAP3, FAM8A1, ADIPOR1, QSOX1, RFT1, LGR4, RBFOX2, BAG4, VEZT, GINM1, CTTN, NUP93, TRAPPC5, TRIM7, PROS1, STAT6, FANCD2, SLC35A1, UNC93B1, CD99L2, CHPT1, CYP4F8, GALNT1, TMEM68, SPINT2, TSLIG3A, C5orf15, GGT7, B3GALT6, TRPM4, CRIM1, INTS4, ANXA6, LMAN1, MCM3AP, CPD, COG3, SCAMP1, SLK, C2CD2, PTRH2, TMEM177, RHBDD3, NETO2, GALNT12, ITM2C, C5, STARD3NL, HSPA13, NUBPL, LRP12, VPS18, MT-CO2, SLC26A2, VAMP4, HLA-DMB, PFDN2, DRAM2, TMEM256, NFE2L2, MRC2, NCEH1, ABHD5, FSCN1, TMX1, PNPLA2, SERPINE2, HPCAL1, PRPF40A, HAX1, FGA, LRRC47, FANCG, GOLGA5, ACVR1, GNA13, ATP2B4, IMMP1L, RAB2A, ACADS, ST7, PLEKHG4, SLC39A14, CNTNAP3, GPAA1, SERPINE1, LRRC8D, ADAM9, PHPT1, CAV2, TSKU, SLC16A6, TAMM41, ERGIC2, LSS, ABHD16A, TLCD1, SPNS1, TMED4, DTNB, PDS5A, CAAP1, RNF8, VKORC1L1, DHCR24, FGB, TMEM164, SCARB1, ANGPT4, DYNC1LI1, CLDN1, SLC18B1, METTL16, ALG13, GGT1, STX7, SULT1A3, SPG11, USO1, SLC9A1, EFHD2, NTS, STX10, SURF4, SLC20A1, ZDHHC9, MIPEP, NOTCH3, ROR1, MTHFD1, ALG11, RAB34, TM9SF3, TGFBI, BMPR1B, GPX8, TGFBR2, ARFIP1, COG7, VPS45, MAVS, CERS2, SEC31A, CALD1, PMEPA1, GLO1, BRI3BP, UGGT2, CD70, STEAP2, ARLN, NDC1, PLXNA1, MET, STX2, BET1, TNFRSF10A, PLD3, CAP1, DLG1, TMED7, ATP6V0A2, SNX1, SLC2A6, EMC2, RAB5B, SCAMP4, HLA-G, MAP4, PTDSS2, CLCC1, SNAP25, ATP13A3, USP34, HARS2, HDGF, AGPAT3, LMAN2L, UGCG, TMUB1, ACVR1B, AMIGO2, ANO6, SLC7A6, SCCPDH, VMP1, IL6ST, RABL3, WDR72, DERL3, CALML5, DDT, TIMELESS, TMEM248, PRPF39, SYNGR3, RABGAP1L, ALG14, NCAPG2, FAM50A, SDF4, TMEM258, CDH16, TOR1B, CS, TCTN3, GLCE, SNX2, NOTCH2, RAB9A, IL10RB, SCAP, SCFD1, DOLK, ALDH5A1, ATG9A, EXOG, EBP, POMT1, MGRN1, ATP8B2, LMBRD2, SARM1, SLC35F6, ADPGK, NUP188, MGLL, MTCH1, TAF4, FAF2, SLC30A1, RUFY2, TMEM192, PC, FANCI, TRO, PLAU, PDE4DIP, ATP13A1, NPTX1, GGH, RAD17, RAB1A, INTS12, TOR1AIP2, TPD52, MYOF, SMPD4, TMEM214, LRP10, SEC23IP, SLC12A6, ZNRF3, HERC1, RANBP6, TRIM59, OAT, SLC29A3, DOCK5, USP9X, ELF3, NR2C2, SQLE, PTPRM, AKR7A2, HLA-E, SLC22A5, COTL1, UBIAD1, TMTC4, HOOK2, DNAJB2, GPHRA, ATP12A, NDUFA12, RELL1, MUL1, RAB3D, CYB5A, GOSR2, NIPA1, CXCL5, FAS, EPHA2, HINT1, SSBP1, NUBP2, PCDH9, FH, NAPA, ZMPSTE24, CHST14, NCAPH2, SLC33A2, XXYLT1, PSEN2, LTBR, PRKDC, INTS8, TUT1, SGCE, IFITM1, TUSC3, FKBP3, HLA-C, FKBP1A, PCDHA4, AKR1A1, ZNF250, ST8SIA4, PCDHGC3, ATE1, RAB13, PCDHA12, IGF2R, HMGN1, MTPN, SMIM1, MED24, UPK1B, EZR, DLGAP4, INTS5, LAPTM4A, ZDHHC3, NCOA4, FURIN, PLIN2, CDH17, DAD1, ACO1, JAK2, CELSR2, STX12, TAPT1, DDR1, ENTPD4, ANXA5, DCBLD2, PIGO, CMIP, ABCB10, MSMO1, BMPR2, MALL, POMGNT1, GBF1, GORASP2, EMC10, MTX1, ERBB3, ERMP1, GUSB, CSGALNACT1, HMGCR, PDLIM1, ACAT1, TNFAIP2, GJA1, ATP11C, SLC37A4, SLC45A1, UBE2G2, TMEM221, PAQR5, PGAP2, TGFB1, SRXN1, THADA, TSPAN14, TMF1, RAB31, PLXND1, C6orf120, PTGES, AHCYL1, STIP1, TMEM106C, NRSN2, SLC47A2, EXTL3, TVP23C, MT-ATP6, LETMD1, LTBP1, NLRX1, NAA10, HLA-A, TTF1, RAB7A, VPS16, ZDHHC21, MDH1, EPCAM, TBC1D8, GSK3A, TYW1, EML4, TMEM135, ALG5, NF1, CD99, PTPMT1, RNF130, BSCL2, LCLAT1, UBL3, MMP15, CKAP4, PIGU, ECI1, TMPPE, PFKP, C15orf61, APH1A, ERBB2, PRKCSH, KDELR1, PPP4R2, PCCB, EPHB2, LSR, HOOK3, SAYSD1, TGFBR1, GOLGA7, SEC61G, GOLIM4, TIMM17B, CYP2S1, TMEM156, TNFSF9, VTI1A, LRIG3, NEDD1, DPY19L4, WWP1, TMEM41A, KLHDC2, SLC33A1, STAM2, WWP2, HSPA2, CLIP1, TCIRG1, LMAN2, TREX1, SIGMAR1, RMND1, DTYMK, WDFY3, GALNT10, MTFR1L, COG2, CALU, WFS1, NOTCH1, VPS41, SLC4A4, FGFR1, GTF2F2, CCDC9, POLD3, MAN2A1, CNDP2, TTI1, AK4, DYNC2H1, TBL2, BMPR1A, NME3, VPS39, FOCAD, PPIC, TNFRSF10D, PI4K2A, CLU, PRPS2, CACNG6, TACO1, PEX6, APOB, PEX2, EEF1A2, ZDHHC6, STUB1, MAN1B1, KIF5C, ARFGEF1, FAM20B, MYRF, IGFBP3, PLP2, EVA1C, SEC61B, P3H4, S1PR3, EMC3, SNX27, B2M, ATR, SLC35F5, S1PR5, SLC75A1, RAB21, SLC4A10, GPR37, SGCB, CAPRIN1, HSPA6, OCIAD2, RHBDF2, TM9SF1, SHC1, RAB5A, MGST1, CD81, DSC3, PMPCB, CYBRD1, NR5A2, HIGD2A, NDUFS2, TMEM70, ELOVL6, LRP11, NDUFB11, PCDHAC2, EGFL7, CUX1, TTC27, CSDE1, MCFD2, NDUFA10, TMED2, STRAP, GAL3ST1, TMED9, UCHL1, IRAK1, MROH1, RAB32, L2HGDH, NEO1, CTNNA1, CDC50B, SLC30A5, ACP2, SLC38A2, RHOB, ATP7B, ELOVL7, GCLC, PEX13, ALG6, BAMBI, SLC6A15, SLC16A4, CANT1, NT5C3A, YIPF4, DHRS7, DEGS1, COG1, INTS1, SCAMP2, NARS2, HFE
Column: mmc3.xlsx-Network-2-Unnamed_1
Caption: Supplementary data 3

Genes (203): SNRPA, LYAR, FLNC, EDC4, PSMA4, HP1BP3, XPO1, NOP2, RPS10, RBM39, DDX24, HADHA, HNRNPUL2, DDX41, CCT8, IMPDH2, DNAJA3, TMEM33, HNRNPA0, CAPZA1, EIF3E, RFC2, XPOT, PSMD11, PSMC1, IPO8, RBMX, IMMT, DNAJC7, ARHGEF2, SCAF4, ATAD3A, PWP1, SLC25A12, LDHB, COPB1, PRKRA, DOCK7, DLD, SLC25A22, LDHA, ATP1A1, BCAS2, PSMC5, FMR1, TBL3, AASDHPPT, NOC3L, C1QBP, PLRG1, COPG2, CCT6A, TPM4, KHSRP, KIF5B, RPS17, RCN1, RCN2, SRSF5, EIF3A, DSP, FAF2, BAG6, ZFC3H1, ZNF768, NKRF, RPSA, TPM3, PSMD6, TECR, ZYX, GEMIN4, SLC25A3, YBX3, RSL1D1, RPS14, DCTN2, ARPC4, GTF3C1, PSMA6, CCT4, PSMD13, G3BP2, GNAS, ATP2A2, SLC25A1, MTDH, HAUS6, RBBP7, MKI67, PAICS, COPA, PLS3, PSMD2, TRMT1L, RBM34, AKAP8L, RPS12, TCP1, NPEPPS, CCT5, ENO1, PAK1IP1, PPP2R1A, POLR2B, ACLY, QPCTL, CEP170, NVL, ALDOA, MYL6, EXOSC2, PPM1B, NOP56, SEC16A, PSMD7, LARP4B, SND1, DIMT1, LUC7L2, BAG2, GAPDH, EXOSC7, CAPZA2, RAE1, DNAJC10, SRPK1, UBR5, PSMC2, TMOD3, DNAJA1, COPB2, MRTO4, DKC1, EIF3B, POLRMT, PUF60, SNRNP70, MRPL15, DDX20, PPP6R3, SRBD1, PFKFB3, CCT3, TOP1, DNAJA2, SMC2, EMD, XRN2, PPP1CB, PSMD1, TSR1, BOP1, PCBP1, HNRNPUL1, MYO6, NAT10, SERBP1, RPS5, KRI1, CRKL, MRPS22, HSPA4L, RFC1, CLPB, SART3, CORO1C, MYO1B, MYL12A, SMC4, MCM3, WDR6, GALK1, PTBP1, DDX39A, RBM28, GTPBP4, G3BP1, PCBP2, HSPA4, DPM1, SLC25A11, TEX10, MTHFD1, ATAD3B, MRPS27, BLVRB, PSMA7, RPS18, UBA1, CALU, ACTR3, RFC3, PRPF3, AIFM1, MYCBP2, FASN, PRP4K, CAPZB, EBNA1BP2, U2AF1, YWHAQ, YTHDF2
Column: mmc3.xlsx-Network-3-Unnamed_1
Caption: Supplementary data 3

Genes (435): ECE1, FARSA, IGFBP4, P4HA3, EGFR, CNN2, DDOST, PON2, ZYX, CNN1, PFKP, PEX14, TBXAS1, FNDC3B, ANKRD13A, AKAP8L, PSMD13, TAPBP, ACOT9, CUBN, TAF6L, MKRN1, CDS2, PPFIA1, SPNS1, CNOT12, CCT6B, ADAM9, PI4K2A, DPP7, PSMA1, DAXX, CLCN7, MRGPRF, TRPV2, DLG1, RBPMS, TSHZ3, HMOX2, PFKL, SPTLC1, SEC61B, LEMD3, ABHD12, MAP2K3, EP300, HDLBP, EMILIN1, MTHFD1L, CAPN2, NOTCH3, RPS27L, NDFIP1, CRIM1, SDF4, PRKACA, EMD, UBAC2, ROBO1, LAYN, MBOAT7, AKAP11, UPF1, DNAJC16, TNS3, PTTG1IP, TGFBI, SSR4, HTT, SLC3A2, RNF126, MPZL1, PSMC1, RAB18, SCAMP4, SRRM2, BAG6, SPARC, FAS, PSMD8, FKBP1A, EPN1, SLC25A22, PSMC3, RPL13A, RCN3, NAV1, SEC22B, CDCP1, LMO7, MYOF, PTK7, PJA2, SNX3, CTNND1, RAB5C, TM9SF1, CLPTM1, ICAM1, DPY19L1, ARAF, PSMD11, SFXN3, MXRA8, NDEL1, TMEM165, PSMD7, CALR, NCKAP5L, ADCY6, PRAF2, GGT7, RSL1D1, TAP1, SCAMP2, NEDD4, PTPRF, DYNC1H1, PPP2R2A, PGRMC2, SNX17, TOR1AIP2, AXL, RANBP2, KIF1B, QPCTL, RP2, RSU1, ISG15, DNAJB1, ASPH, PREB, TRAFD1, SND1, LLGL1, ABCD1, PGRMC1, COL6A3, LGALS3BP, F2R, GPX8, ABLIM3, NCEH1, GLG1, PSMB4, GGCX, ABCA1, ITFG1, UNC93B1, PBXIP1, ATXN2, TNFRSF10D, CCT6A, SACM1L, PIGT, ATRX, ENG, DDX6, SPTLC2, TRIM65, C5orf15, TBC1D17, ABCC1, MYO9B, PSMC6, TIMM13, PDIA3, NAGK, COL6A1, PSMA7, PDGFRB, MICAL2, DOCK9, ATP1A1, SH3BP4, CAPZB, SFRP1, BSG, MTCH2, PLD3, PKD2, PTPRK, LIFR, ERGIC3, SLC26A3, CHRM2, GBF1, WNT5A, SEC61A1, RNH1, CCT5, CNTNAP1, SORT1, PSMD3, SCO2, FOXF1, TMEM175, STIM1, CHCHD3, RPL35, LAMTOR1, RPS7, ARHGAP1, YWHAH, CKAP5, EPHB4, SURF4, STX12, EHD2, CHPF, CTSB, HM13, SYT11, SEC16A, PPP1CA, XPO7, STX4, CREBBP, P4HB, PALM, ENPP1, MAGED2, SCARB2, OSTM1, MAP4, CLU, ITM2C, IGF2R, PLXNB2, RHOT1, CTNNA1, GLIPR2, CSRP2, SERPINE2, JAK1, PITPNM3, HSDL1, PRMT1, CAPN1, LRP12, ESYT2, ERBB2, CBS, AGK, DNAJB4, ADCY9, MYH2, DNAJA1, MAVS, GAS6, SLC7A5, TOLLIP, INF2, SLC30A7, CEP170, FAT1, RPS24, TBL2, COPE, MRC2, UBR4, BTF3, TUBGCP6, RNF149, RRBP1, TRAM1, DNAH1, RAB34, STUB1, IWS1, WWP2, PPP6R1, ALG1, FASN, UGCG, TRIM32, PEX19, TP53I11, CDIPT, STX10, TGFB1I1, TMPO, PSMD4, S100A16, NISCH, UBL4A, LRP10, USP9X, PDIA4, CRYBG3, CBX5, EFEMP2, TMEM161A, ITGB1, GET4, TMX3, MMP14, PDXDC1, PXN, STOM, RUVBL2, BACE2, ATP2A2, USO1, ITCH, PSMA5, PDLIM4, PSMB2, FN1, CALCOCO2, VAT1, VAPA, PCOLCE, PSMB7, SLC2A1, PSMA4, UBR5, PSMA3, FTH1, PSMC5, SNAP23, PNKD, QSOX1, HSPA4, ZDHHC17, SRPK1, SERBP1, CYBRD1, SRPRB, RAP1A, UGGT2, RPN2, CHPF2, SLC27A4, COMT, TCP11L1, ERGIC1, PCDHGB5, KANK2, SLC12A4, TPP1, IMMT, CPT1A, TTC38, RPS27, RAB32, NOTCH2, ATAD3A, CEPT1, CAND1, USP7, PVR, COL6A2, BAG3, POP1, NACA, DNAJA3, FHL2, COXFA4, DHCR24, NEDD4L, PRRC2C, ACSL3, LOX, S100A6, RTN4, ZFPL1, TMCO4, PPP2R1A, TMEM33, GNPTAB, HPS6, ACBD3, TNFRSF10B, BDKRB2, ATP2B4, IKBIP, COPA, VPS11, ITIH3, CANX, RPS6KA3, ICMT, TAF4, SLC75A1, SEC63, MAP7D1, GREM1, RFTN1, EPHB2, PNPLA6, DGAT1, ANXA6, PDLIM7, DDR2, CRIP2, CNP, PSMD12, SCAMP3, EFNB1, DNAJB2, STT3A, MANF, PPM1B, MARCKS, ESYT1, PLXDC2, PLOD2, RDH14, IGF2BP2, CCT3, SLC16A3, RHOT2, ARL1, BABAM1, MYLK, ADRM1, LAMC1, LAMA3, PSMC4, WLS, PLOD1, SRRM1, MAGED1, A2M, VKORC1, CD44, TAF6, RIN1, FKBP9, TECR, TM9SF3, TGFBR2, RPS5, CSPG4
Column: mmc3.xlsx-Virhostome-Unnamed_1
Caption: Supplementary data 3

Genes (13): GRB2, CSNK2B, HSPA8, HSP90AA1, LYN, PIK3R2, HCK, FYN, STAT1, FKBP8, PPARG, LCK, RAF1
Column: mmc3.xlsx-VirusMNIT-Unnamed_2
Caption: Supplementary data 3

Genes (100): MYC, EGFR, MDM2, DVL2, NTRK1, TRIM25, TNF, MAPK8, ACTB, RXRA, PIK3R1, HSPB1, RUNX1, FGFR1, TRAF6, CHUK, ARRB2, BCL2L1, ERBB2, PPP2R1A, CUL1, PPP2CA, FADD, PIN1, BIRC2, NFKBIA, TAB2, HSPA1A, HIF1A, TNFRSF1A, BIRC3, SMAD3, PTPN11, TANK, ITCH, TRAF3, LMNA, CYLD, CDC37, CCND1, HSP90B1, MAVS, SMAD2, ARAF, VHL, ELOB, RARA, PRKCZ, CUL2, ELAVL1, SMURF2, BRCA1, ITGA4, PDK1, AIFM1, MAPK6, IKBKB, RICTOR, CDC42, AKT1, RPS6, RPTOR, PTK2, CRK, TBK1, HRAS, HSP90AA1, MAPK3, MAX, MAPT, TGFBR1, CDKN1A, SRC, IRAK1, PLCG1, CREBBP, JUN, ATM, YWHAZ, MAP3K7, PPP2CB, CDKN1B, TRAF1, YWHAG, SKP1, GAPDH, SMAD4, KRAS, ARRB1, ATF2, BCL2, XIAP, HSPA8, RELA, ELOC, IKBKG, VCAM1, DDX3X, YWHAH, TRAF2
Column: mmc1.docx-1-Host_protein
Caption: Supplementary data 1

Genes (65): BRAF, JUN, TLR9, TLR3, VHL, LCK, FOS, HRAS, NF1, CSF3R, SERPINE1, NTF3, EGF, HSPA8, SRC, IFNL3, LIF, FGF2, PKN1, SMAD3, TNF, CDKN1A, CD86, EGFR, PLAU, IL1R1, FAS, NTRK1, TYK2, FGFR1, CCND1, IGF2, IKBKB, TUBA3D, RARA, MET, IL18, SMAD4, TUBA3E, ERBB4, AREG, IFNAR1, ERBB2, TLR7, MMP1, CXCL10, KRAS, GFAP, MAPK8, PIK3CA, IL7R, IRS2, PTGS2, SLC2A4, FLT3, VCAM1, JAK2, MAPK3, IGF1R, JUNB, IKBKG, AKT1, DDIT3, TLR4, JAK3
Column: mmc1.docx-2-Target_Protein
Caption: Supplementary data 1

Paper: PMC8102073 (part 2 of 2)
